Source: Rummagene, which extracts columns of genes from supplementary tables. Genes are given as human symbols even where the study used another organism, and not in the table's order.

Genes (62): ADORA2A BTLA BTN2A1 BTN2A2 BTN3A1 BTNL3 CD160 CD226 CD27 CD274 CD276 CD28 CD40 CD40LG CD47 CD70 CD80 CD86 CEACAM1 CTLA4 HLA-A HLA-B HLA-C HLA-DMA HLA-DMB HLA-DOA HLA-DOB HLA-DPA1 HLA-DPB1 HLA-DQA1 HLA-DQB1 HLA-DRA HLA-DRB1 HLA-E HLA-F HLA-G ICOS ICOSLG IDO1 IDO2 KIR2DL1 KIR2DL4 KIR2DS4 KIR3DL1 KIR3DL3 LAG3 LGALS9 PDCD1 PDCD1LG2 PVR SIRPA TDO2 TIGIT TNFRSF14 TNFRSF18 TNFRSF4 TNFRSF9 TNFSF14 TNFSF18 TNFSF4 TNFSF9 VTCN1
Column: Table_2.docx-0-Table_S2_Univariate_Cox_regression_analysis_and_Kaplan_Meier_KM_log-rank_test_of_ICGs_in_TNBC
Caption: TNBC was evaluated by univariate Cox regression analysis and Kaplan–Meier (KM) log-rank test ( **Supplementary Table S2**)  Click here for additional data file

Genes (264): ACAP1 ACSL5 AIM2 AKNA ALDH2 ALOX5 ANKRD22 APOBEC3F APOBEC3G ARHGAP15 ARHGAP25 ARHGAP30 ARHGAP9 AZGP1 B2M BANK1 BCL11B BIRC3 BTLA BTN3A1 BTN3A2 BTN3A3 C1S CCL13 CCL19 CCL5 CCND2 CCR2 CCR7 CD19 CD1B CD2 CD247 CD27 CD274 CD38 CD3D CD3G CD40 CD48 CD52 CD53 CD6 CD69 CD7 CD79A CD79B CD83 CD8A CDC42SE2 CELF2 CLEC4A CORO1A CSF2RA CST7 CTLA4 CTSC CTSH CTSW CXCL10 CXCL11 CXCL13 CXCL9 CXCR3 CXCR5 CXCR6 CYBB CYTIP DEF6 DOCK10 DOCK2 EFHD2 EIF4E3 EPB41L3 ETS1 EVI2B FAM20A FASLG FBP1 FCRL5 FGD3 FGL2 FNBP1 GBP1 GBP2 GBP4 GBP5 GIMAP2 GIMAP4 GIMAP5 GIMAP6 GIMAP7 GLRX GMFG GNLY GPR18 GPSM3 GZMA GZMB GZMH GZMK HCLS1 HCST HFE HLA-A HLA-B HLA-DMA HLA-DMB HLA-DOA HLA-DOB HLA-DPA1 HLA-DPB1 HLA-DQA1 HLA-DRA HLA-E HLA-F HLA-G HSD11B1 ICOS IDO1 IFI16 IFNG IGFLR1 IGLL1 IGSF6 IL10RA IL15 IL15RA IL18BP IL18R1 IL18RAP IL23A IL2RA IL2RG IL32 IL7R IRAG2 IRF1 IRF8 IRF9 ITK ITM2A KLRB1 KLRD1 KLRG1 LAMP3 LAT2 LCP1 LCP2 LGALS2 LGALS3BP LPAR6 LPXN LTA LTB LY9 LYSMD2 MAL MAP4K1 MARCO MATK MEI1 MICA MMP7 MZB1 NFS1 NKG7 NLRC5 P2RY10 P2RY13 P2RY8 PAG1 PARM1 PARVG PDCD1 PIK3CD PIM2 PLAC8 PLCB2 PLCG2 PLCL2 PLEK PPP1R16B PRDM1 PRF1 PRKCB PRKCH PSMB10 PSMB8 PSMB9 PSME1 PSME2 PSTPIP1 PTGDS PTGER4 PTPN22 PTPN6 PTPRC PVRIG PYHIN1 RAB8B RAC2 RASAL3 RASSF2 RASSF5 RCSD1 REC8 RFTN1 RGS18 RTP4 RUNX3 S1PR4 SAMD3 SAMSN1 SASH3 SEL1L3 SELL SEMA4D SH2D1A SKAP1 SLA SLAMF1 SLAMF7 SNX10 SPDEF SPOCK2 SRGN STAMBPL1 STAT1 STAT4 STK17B STX11 SUSD3 TAP1 TAPBP TAPBPL TBC1D10C TCN2 THEMIS TLR8 TMEM176A TMEM176B TNF TNFAIP3 TNFAIP8 TNFRSF14 TNFRSF17 TNFRSF1B TNFRSF4 TNFSF13B TOX2 TRAF1 TRAF3IP3 TRAT1 TRIM69 TUBB2A UBASH3A UBD VCAM1 WIPF1 ZAP70 ZBED2 ZNF683 ZNF831
Column: Table_4.docx-0-Table_S4_The_results_of_Cox_regression_analysis_for_DEGs_between_different_ICGs_clusters
Caption: The univariate cox regression analysis was applied to screen the prognostic ICGs-related DEGs ( **Supplementary Table S4**)  Click here for additional data file

Genes (561): ABI3 ABI3BP ACAP1 ACP5 ACSL5 ADAM8 ADAMDEC1 ADAP2 AIF1 AIM2 AKNA ALDH1A1 ALDH2 ALOX5 ALOX5AP ALPL ANKRD22 APBB1IP APOBEC3C APOBEC3F APOBEC3G APOBEC3H APOC1 APOE APOL1 ARHGAP15 ARHGAP25 ARHGAP30 ARHGAP4 ARHGAP9 ARHGDIB ARHGEF3 ARHGEF6 AZGP1 B2M BANK1 BATF BATF2 BCL11B BIN1 BIRC3 BNIPL BST2 BTG2 BTK BTLA BTN3A1 BTN3A2 BTN3A3 C1QA C1QB C1QC C1R C1S C1orf162 C1orf54 C2 C3 CALML5 CAMK1G CARD11 CARD16 CASP1 CCL13 CCL18 CCL19 CCL2 CCL21 CCL22 CCL4 CCL5 CCL8 CCND2 CCR1 CCR2 CCR7 CD14 CD163 CD19 CD1B CD1C CD2 CD247 CD27 CD274 CD300A CD37 CD38 CD3D CD3E CD3G CD4 CD40 CD40LG CD48 CD5 CD52 CD53 CD6 CD69 CD7 CD72 CD74 CD79A CD79B CD83 CD84 CD86 CD8A CD8B CDC42SE2 CDK12 CELF2 CFB CLEC10A CLEC12A CLEC4A CLEC7A CMKLR1 COL2A1 CORO1A COXFA4L3 CPVL CR2 CSF1R CSF2RA CST7 CTLA4 CTSC CTSH CTSW CXCL10 CXCL11 CXCL12 CXCL13 CXCL9 CXCR3 CXCR5 CXCR6 CYBA CYBB CYFIP2 CYP1B1 CYSLTR1 CYTIP DDX60 DEF6 DENND2D DHRS9 DHX58 DOCK10 DOCK11 DOCK2 DOCK8 DOK2 DPEP2 DPYD DRAM1 EAF2 EEF1A2 EFHD2 EGFL6 EIF4E3 ELAPOR1 EMILIN2 EMP3 ENPP2 EOMES EPB41L3 EPSTI1 ERAP2 ERBB3 ETS1 ETV7 EVI2A EVI2B F13A1 FAM20A FASLG FBP1 FBXO6 FCER1G FCGR1A FCGR2A FCN1 FCRL5 FERMT3 FGD2 FGD3 FGL2 FGR FKBP11 FNBP1 FOLR2 FPR1 FPR3 FUCA1 GALM GAPT GBP1 GBP2 GBP4 GBP5 GCH1 GIMAP2 GIMAP4 GIMAP5 GIMAP6 GIMAP7 GLRX GMFG GNLY GPR18 GPR183 GPR34 GPR65 GPR84 GPSM3 GSDMD GSTO2 GYPC GZMA GZMB GZMH GZMK HCLS1 HCST HFE HK3 HLA-A HLA-B HLA-C HLA-DMA HLA-DMB HLA-DOA HLA-DOB HLA-DPA1 HLA-DPB1 HLA-DQA1 HLA-DQB1 HLA-DRA HLA-DRB1 HLA-E HLA-F HLA-G HSD11B1 ICAM2 ICAM3 ICOS IDO1 IFFO1 IFI16 IFI27 IFI30 IFI35 IFI44 IFI44L IFI6 IFIH1 IFIT1 IFIT2 IFIT3 IFITM1 IFNG IGFLR1 IGLL1 IGSF6 IKZF3 IL10RA IL12RB1 IL15 IL15RA IL16 IL18BP IL18R1 IL18RAP IL21R IL23A IL2RA IL2RG IL32 IL7R INPP5D IRAG2 IRF1 IRF4 IRF7 IRF8 IRF9 ISG15 ISG20 ITGA4 ITGAX ITGB2 ITGB7 ITK ITM2A ITM2C JAK2 KANK4 KLHDC7B KLHL6 KLRB1 KLRD1 KLRG1 LAG3 LAIR1 LAMP3 LAP3 LAPTM5 LAT2 LCK LCP1 LCP2 LGALS2 LGALS3BP LGALS9 LGMN LILRB3 LILRB4 LIME1 LPAR6 LPXN LST1 LTA LTB LTF LY86 LY9 LY96 LYL1 LYN LYSMD2 LYZ MAL MAP4K1 MARCO MATK MCOLN2 MEI1 MICA MMP12 MMP7 MMP9 MNDA MPEG1 MPP1 MS4A4A MS4A6A MS4A7 MSN MX1 MX2 MYO1F MYO1G MZB1 NCF1 NCF4 NCKAP1L NCR3 NFS1 NKG7 NLRC5 NLRP3 NPL NR1H3 OAS1 OAS2 OASL ORM1 P2RY10 P2RY13 P2RY8 PAG1 PARM1 PARP10 PARP12 PARP14 PARP9 PARVG PDCD1 PECAM1 PIGR PIK3AP1 PIK3CD PIM2 PIP4K2A PLA1A PLA2G7 PLAC8 PLCB2 PLCG2 PLCL2 PLEK PLEKHA2 PLEKHO2 PNOC POU2AF1 PPM1M PPP1R16B PPP1R1B PRDM1 PRF1 PRKCB PRKCH PRR36 PSMB10 PSMB8 PSMB9 PSME1 PSME2 PSTPIP1 PTAFR PTGDS PTGER4 PTK2B PTPN22 PTPN6 PTPN7 PTPRC PVRIG PYCARD PYHIN1 RAB37 RAB8B RAC2 RARRES1 RASAL3 RASSF2 RASSF4 RASSF5 RBP5 RCSD1 REC8 RENBP RFTN1 RGS1 RGS18 RNASE6 RSAD2 RTP4 RUNX3 S100A4 S100A8 S100A9 S1PR4 SAA1 SAMD3 SAMSN1 SASH3 SCRG1 SEL1L3 SELL SEMA4D SERPINA1 SERPINB1 SERPINB5 SERPING1 SERTAD4 SH2B3 SH2D1A SIT1 SKAP1 SLA SLA2 SLAMF1 SLAMF7 SLC15A3 SLC1A3 SLC2A3 SLC2A5 SLC2A6 SLC7A7 SLC9A9 SLCO2B1 SLFN11 SNX10 SNX20 SOCS1 SOD2 SP110 SP140 SPDEF SPI1 SPIB SPOCK2 SRGN ST6GAL1 ST8SIA4 STAMBPL1 STAT1 STAT4 STAT5A STK10 STK17B STX11 SUSD3 SYK TAGAP TAP1 TAP2 TAPBP TAPBPL TBC1D10C TBXAS1 TCIRG1 TCL1A TCN2 TDO2 TGFBR2 TGM2 THEMIS TIGIT TIMD4 TLR1 TLR10 TLR7 TLR8 TMC8 TMEM119 TMEM140 TMEM176A TMEM176B TNF TNFAIP3 TNFAIP8 TNFRSF13B TNFRSF14 TNFRSF17 TNFRSF1B TNFRSF4 TNFRSF9 TNFSF10 TNFSF13B TOX2 TRAF1 TRAF3IP3 TRANK1 TRAT1 TRIM21 TRIM69 TRPV2 TTYH1 TUBB2A TYMP TYROBP UBASH3A UBD UBE2L6 VAMP5 VAV1 VCAM1 VPREB3 VSIG4 WAS WIPF1 XAF1 ZAP70 ZBED2 ZNF683 ZNF831
Column: Table_3.docx-0-Table_S3_Identification_of_DEGs_in_two_ICGs_clusters_using_limma_algorithm
Caption: using the “limma” algorithm and 570 DEGs were recognized between two ICGs clusters ( **Supplementary Table S3**)  Click here for additional data file

Paper: PMC9939840
